Source: Rummagene, which extracts columns of genes from supplementary tables. Genes are given as human symbols even where the study used another organism, and not in the table's order.

Genes (5): IFIT1, IFITM1, HLA-DRB1, APP, IFI27
Column: 1471-2407-5-140.nxml--Gene_Symbol_Probe
Caption: proportion of the most extreme 100 median-log genes are associated with immune function. Table **3**  Immune response and interferon signallingAPPHLA-DRB1IFI27IFIT1IFITM1PTMA/TMSARIG-I/DDX58TRA1/GP96USP18/UBP 43

Genes (70): CYP4Z1, S100A6, PHLDA2, CYP4X1, SFTPA2, NPDC1, HLA-DRB1, IARS1, CCDC50, CTAG1B, RPL28, PTGR2, SFTPA1, RPL10, SSR4, MAGEA2, OR52P1, MANF, SECTM1, TPD52L1, ATP6V1C2, FABP6, HOXB7, PFDN6, MAB21L1, CPB1, DKK3, SLC20A1, PTMA, STYXL1, RIGI, TYRP1, TRIM63, IFI27, SPP1, NXT2, CTAG2, SIGMAR1, NDRG1, USP18, DHRS7, SERPINE2, NNMT, INPP1, MRPL52, CITED4, ST18, CD164, PABPC3, HIPK2, PCDH11Y, WDR6, ZNF639, PPP6R1, IFITM1, SDF2L1, CCPG1, CLCA4, CA14, SLC38A2, LSAMP, NANS, APP, CD19, PCSK4, CSAG2, NET1, CSTA, JUN, ARHGAP4
Column: 1471-2407-5-140-S2.xls-top100-1_med_genes-Unnamed_1
Caption: Of the top 100 candidates (**Additional File 2**)  Additional File 2Supplemental Table 2 – Curated top 100 median log ratios  Click here for file

Paper: PMC1283145
